Gene lists read by software from the paper's tables and supplementary files (Rummagene). Names were converted to human gene symbols, whatever the organism studied; row order is not kept.

Genes (318): EMC1 GSN A2ML1 ALDH16A1 DNAJC13 RCC2 HNRNPA2B1 RBM39 TPM4 PRPS2 RPN1 NANS POLR2A ACADM TIMM50 TNC NUP93 MYO1B PLAA NASP KRT4 UBE2M ATP6V1B2 ACTN1 PDIA3 SUPT16H ANP32B CNPY2 ACOT13 CHCHD3 FHL2 TAP1 TBCB EMC3 GMPS SEPTIN7 YTHDF2 KPNB1 KRT72 ANP32A SMC3 KRT13 GBP6 RFC3 SEPTIN6 DSG1 LUC7L HNRNPC CRNN TPM3 ARHGAP1 ASPH PTPRF SPECC1 DDX23 MRPS18B DKC1 DSG2 TUFM CDC42EP4 RNF20 POLD1 SF3A1 TLN1 UBR4 SLC2A1 HNRNPL MTREX LIG1 HAT1 ESYT2 DHX9 RCN2 APOL2 KRT10 SRSF1 SOD2 ENDOU EIF4G2 CLTC PDS5A PLSCR1 HNRNPK DNMT1 TACC2 COPB2 CDKN1A IVL NUP210 DHX15 GBP1 P3H1 RHOG EIF4A3 SND1 JUP NNT MCM7 SSR3 CRABP2 RHOT2 GALNT2 LSM2 PARP1 SLC4A1AP NSFL1C NDUFS2 COLGALT1 KCTD12 TRIM29 DHCR24 TOP1 RFC2 SBSN SMCHD1 YARS1 STAT1 FLNA HSPH1 MCM2 LUC7L2 DSP SPRR1B SF3B4 SLC16A7 SPRR3 PPL GOLPH3 PCNA ERAP1 FSCN1 PRKDC PPM1G PTK7 PARP9 DDX5 NUP98 NAMPT ERP29 SRSF11 GINS3 KRTDAP ERMP1 NUP153 CALR FLNC UGGT1 HSD17B12 CTPS1 LTF EFHD2 EVPL COASY TFRC TRA2B PRKCSH DNAJC7 PSME1 RBBP4 HSP90AA1 TYMP STOM RPRD1B CDH13 FEN1 ITGAV CEACAM5 HK2 PDIA4 PSMB9 DEK BLVRB APP IST1 KRT15 PML GRB2 SEC61A1 SAAL1 GFPT1 SEC22B ICAM1 AP2A1 PKP1 CDS2 ADAR SAMHD1 NUP155 GDI1 STMN1 KPNA2 MTHFD1 LAP3 ERO1A ADPGK SLC16A3 RRBP1 EIF4G1 S100P TMX3 PTGFRN KRT1 MSN DNM1L APMAP WDHD1 AARS1 DDX3X TRIM28 SRRT PSMD2 TUBB SF3B3 PTRH2 RIC8A C1QC DSC2 BAIAP2 KPNA1 HTATSF1 HYOU1 DDX1 ZNF326 SEPTIN11 KRT5 EPHX1 KRT77 PAK2 PARVA PGK1 HSPA5 HNRNPA3 PRPF6 UBA2 SPTBN1 RPA1 RBM25 ITGB1 PUF60 TPR NSUN2 RCN1 COL7A1 H3-3A IFI16 EHD4 AIFM1 EIF2S3 SF3A3 HSP90B1 RAB7A HLA-DRA MCM4 ATP6V0D1 NARS1 EIF2S1 CYRIB DPYSL3 RCC1 ANXA3 TMX1 CLIC3 PDS5B ATP2A2 TARS1 DNAJA1 SEC31A MTA2 WARS1 CALU SSRP1 SEPTIN9 NNMT PCNP DSG3 RPA2 SMARCA5 KRT78 RBM10 RNF213 SMC1A SRRM2 SERPINH1 SPINK5 ACOT9 NUP88 KRT73 BOLA2 HUWE1 MYO6 PRPF19 TOP2A CSE1L RNPS1 MCM3 SLC25A13 SNX6 CISD2 DTX3L ENO1 PDIA6 EPPK1 LDHA SELENOF MLEC MCM6 MCM5 SMARCC1 PSMA4 ATP1B1 VCL LMNB1 NT5C3A HLA-DRB1 DNAJC9 USP14 EYA3 UBA1
Column: oncotarget-09-18128-s004.docx-0-Gene_name
Caption: 5% for multiple testing as the less stringent method, the abundances of 319 proteins (**Supplementary Table 2**)

Genes (58): PRPF6 CALR MCM3 MCM2 EYA3 HLA-DRB1 ZNF326 PARP9 NUP210 RNF20 DSC2 CEACAM5 SPECC1 S100P NUP155 P3H1 ANP32A HSPA5 ICAM1 FEN1 SELENOF TMX3 SERPINH1 RFC2 DTX3L GALNT2 POLD1 RRBP1 TPR MCM7 KRT13 MCM6 KPNA2 KRT5 PTK7 PLAA ADPGK ERP29 LSM2 RIC8A PDIA3 RHOT2 EVPL TOP1 PTRH2 DNAJC13 WARS1 DSG1 SMCHD1 HNRNPA2B1 CSE1L ACOT9 CTPS1 SAMD9 MPO MCM4 PCNP CRNN
Column: oncotarget-09-18128.nxml--Unnamed_1
Caption: (p < 0.05) were discriminative between early stage cervical cancer and healthy epithelium (Table **2A**)  List of significant different proteins between early stage cervical cancer and healthy epithelium based on “all-or-nothing principle” (A; n = 31) and after Bonferroni analysis (B; n = 30)Gene nameMCM4S100PPOLD1DNAJC13RFC2PTK7RIC8ASPECC1LSM2ADPGKEYA3GALNT2PCNPHLA-DRB1DTX3LKPNA2CTPS1LEPRE1PTRH2SEP15ICAM1ACOT9PARP9NUP210CEACAM5SMCHD1ZNF326RNF20RHOT2SAMD9MPOKRT13EVPLCRNNDSC2ANP32ATOP1TMX3PDIA3MCM6MCM7DSG1RRBP1CSE1LMCM3HNRNPA2B1KRT5HSPA5CALRTPRMCM2ERP29NUP155PLAAFEN1WARSPRPF6SERPINH1

Genes (140): MKI67 DNAJC9 NUP155 ISY1 TOP1 ANP32B PDIA4 ATP1B1 PDCD4 SNX2 CRNN PLSCR1 ESYT2 IVL WDHD1 PHGDH CARMIL1 MRM3 SPTBN1 PLAA APMAP SMARCA5 PRPF6 APOA2 FEN1 JUP DSG1 SET PARP1 HTATSF1 ANP32E PTPRF TFRC ATP2A2 LMAN1 PCNA SLC4A1AP MCM2 TCOF1 SBSN S100P AGTRAP KRT1 CRABP2 FMR1 TACC2 RNF213 RBM39 CAD AGPS CLIC3 KRT77 SLC2A1 NELFE SPRR3 EFHD2 RCC1 RRBP1 KRT13 SPINK5 ATP6V1B2 KRT5 NCLN LUC7L ICAM1 S100A16 RFC2 CDK13 TAP1 SRSF1 AARS1 ADPGK KPNA1 SEPTIN11 SRRT SMC2 MCM3 MCM7 CALR GJA1 SRSF7 FLNA RAB7A GMPS PUF60 PLS1 RBM14 AIFM1 SHMT2 OAS3 CLIC4 PLOD1 ACTN1 ITGA2 FAM120A EVPL CDS2 OSBPL3 RPN1 RCC2 TUBB MYO1E MCM5 RPA1 TUFM HNRNPA2B1 ANXA3 DSC2 TPR USP14 FIP1L1 U2SURP MCM6 PGAM5 FSCN1 ANP32A RRM2 ERP29 PRKDC MTHFD1 ERO1A ADAR PDIA3 BAIAP2L1 SAE1 CENPC MANBAL CYB5R1 ZFR DBN1 TRIM28 AKAP13 RFC3 LUC7L2 RPA2 MCM4 KRT23 KPNA6 SERPINH1 HSPA5
Column: oncotarget-09-18128-s005.docx-0-Gene_name
Caption: epithelium. Comparison of late stage cervical cancer with healthy epithelium resulted in 140 proteins (**Supplementary Table 3**)

Paper: PMC5915062
